Source: Rummagene, which extracts columns of genes from supplementary tables. Genes are given as human symbols even where the study used another organism, and not in the table's order.

Genes (10): AQP2, CASR, CLCN5, COL4A4, COL4A5, GLA, NPHP1, NPHS2, PKD1, PKD2
Column: ejifcc-20-033.nxml--Genes
Caption: dominant trait (2). The variety of mutations in COL4A5 gene is underlying cause (3) (**Table 5.1.**)  Genes involved in major kidney disordersCOL4A5COL4A3 orOL4A4COL4A5 and COL4A6COL4A4PKD1PKD2PKD3TSC/VHLADHRV2AQP2CASRCLCN5GLANPHP1NPHS2

Paper: PMC4975268
